Source: Rummagene, which extracts columns of genes from supplementary tables. Genes are given as human symbols even where the study used another organism, and not in the table's order.

Genes (12): ARL14EP ATP1B2 DMRT1 FOXO1 GREB1 HK3 SLC38A2 STN1 TERT WNT4 WT1 ZNF346
Column: 41467_2019_12536_MOESM8_ESM.xlsx-Supplementary_Data_5-Closest_Gene
Caption: = −0.16, P = 3.7 × 10−6, earlier age of first birth (rg = −0.1**4**)  Supplementary Data 4

Genes (7): ABCB9 ARL14EP CD68 CDC42 MRPS31 SLC38A1 UIMC1
Column: 41467_2019_12536_MOESM7_ESM.xlsx-Supplementary_Data_4-Gene
Caption: increased risk of UL and earlier age of menarche (rg = −0.16, P = **3**)  Supplementary Data 3

Genes (67): ACMSD ACTRT3 ADAP2 AFAP1 APOL1 ARHGAP12 C12orf76 CD44 CDKN1A CLPTM1L COL9A1 CPED1 CTBP2 CTNNA3 ERO1A EXO1 FEM1B FLNB FOXO3 FSHB FZD7 GEN1 HELB HIP1R IGF2BP2 ITGA6 KDR KMT5A LDHD LGMN LNX1 MAP6D1 MCM8 METAP1 MPPED2 NEK10 NYAP2 PBX1 PDLIM5 PGBD2 PIM1 PRKD1 PTPRB QSER1 RBM38 RCC1 REV1 RNLS RP9 RRAS2 RXRA SALL1 SEMA4D SESN1 SHBG SKIDA1 SNX17 SP8 SUPT6H TMEM106A TWIST2 VGLL4 WNT2 ZBTB46 ZNF257 ZNF346 ZNF492
Column: 41467_2019_12536_MOESM5_ESM.xlsx-Supplementary_Data_2-Nearest_gene
Caption: as well as cardiometabolic traits/diseases, we performed LD Hub analysis for a total of 2**1**  Supplementary Data 1

Genes (16): BABAM2 FOXO1 FSHB GREB1 KANK1 MED12 PDLIM5 PITPNM2 PTPRR RAP2C SLC38A2 SULT1B1 TERT TNRC6B WNT2 WT1
Column: 41467_2019_Article_12536.nxml--Gene_s_of_interest
Caption: We observe genome-wide significant associations (P < 5 × **1**)  Overview of lead SNPs with significant associations at 29 independent loci in UL GWAS meta-analysisWNT4, CDC42BABAM2GREB1TERCLNX1, PDGFRASULT1B1PDLIM5TERTZNF346, UIMC1GRM4, HMGA1SYNE1, ESR1WNT2ANKRD15OBFC1, SLKZEB1, ARHGAP12RIC8A, BET1LFSHBWT1PDHX, CD44C11orf65, KDELC2SLC38A2PTPRRPITPNM2FOXO1SHBG, TP53MCM8, TRMT6TNRC6BRAP2CMED12

Paper: PMC6813337
